Gene lists read by software from the paper's tables and supplementary files (Rummagene). Names were converted to human gene symbols, whatever the organism studied; row order is not kept.

Genes (394): ACKR1, ACKR3, ACKR4, ACVR2B, ADCYAP1R1, ADGRE5, ADGRG5, ADGRV1, ADIPOQ, ADM, ADM2, ADRB2, AGER, AIMP1, ALB, ALCAM, ALK, ALOX5AP, AMH, ANGPT1, ANGPT4, ANTXR1, APLN, APLNR, APP, AREG, ARF1, ASGR1, AVPR1A, AVPR2, AXL, BDKRB1, BDNF, BMP10, BMP15, BMP2, BMP3, BMP4, BMP5, BMP6, BMP7, BMP8A, BMPR1A, BTC, C3AR1, CADM1, CADM3, CADM4, CALCR, CAMP, CCKAR, CCKBR, CCL17, CCL19, CCL2, CCL20, CCL26, CCL4, CCL5, CCL7, CCL8, CCR1, CCR2, CCR3, CCR8, CD177, CD22, CD226, CD244, CD274, CD34, CD36, CD38, CD40LG, CD44, CD47, CD70, CD80, CD83, CD86, CD96, CEACAM1, CEACAM5, CELSR2, CELSR3, CLEC2D, CNR2, CNTF, COLEC12, COPA, CR2, CRHR2, CRIPTO, CSF1, CSF1R, CSF3, CSF3R, CX3CL1, CXCL12, CXCL16, CXCL5, CXCL9, CXCR1, CXCR2, CXCR3, CXCR4, DAG1, DLK1, DLL3, DLL4, DPP4, DSC3, DSG2, EDA2R, EDAR, EDNRA, EFNA3, EFNA4, EFNA5, EFNB1, EFNB2, EFNB3, EGF, EGFR, ENHO, ENTPD1, EPGN, EPHA1, EPHA2, EPHA3, EPHA4, EPHA5, EPHA6, EPHA7, EPHA8, EPHB1, EPHB2, EPHB3, EPHB4, ERBB3, ERBB4, ERFE, ESAM, F11R, FAM3B, FAM3C, FAS, FGF23, FGF3, FGF5, FGF7, FGF8, FGF9, FGFR1, FGFR2, FGFR3, FGFR4, FLT1, FLT4, FPR1, FPR2, FPR3, FSHR, FZD1, FZD10, FZD2, FZD3, FZD4, FZD5, FZD8, GAL, GALP, GALR1, GAS6, GCG, GCGR, GDF1, GDF10, GDF11, GDF15, GDF2, GDF3, GDF5, GDF6, GDF7, GHRHR, GHRL, GHSR, GLG1, GNRHR, GPHA2, GPI, GPR151, GPR35, GPRC5B, GPRC5D, GRIN2B, GRIN2C, GRN, GUCA2A, GUCA2B, HAVCR2, HBEGF, HEBP1, HGF, ICOS, IDE, IFNL3, IGF1R, IGF2R, IGFLR1, IL10, IL13RA2, IL15RA, IL16, IL17A, IL17C, IL17F, IL19, IL1A, IL1B, IL1RN, IL2, IL20, IL21, IL22, IL24, IL34, IL38, IL5, IL7, INHBA, INHBB, INHBC, INHBE, INSL5, ITGAL, JAG1, JAG2, JAM3, KDR, KISS1R, KL, KLRG1, L1CAM, LDLR, LEAP2, LEPR, LGR4, LGR6, LHCGR, LIF, LILRB4, LRP1, LTBR, MARCO, MC1R, MC2R, MC3R, MC4R, MC5R, MCHR1, MET, MPL, MRC1, MRC2, MRGPRX2, MSTN, NAMPT, NCAM1, NECTIN1, NECTIN2, NECTIN3, NECTIN4, NGFR, NMUR1, NMUR2, NODAL, NOTCH1, NOTCH2, NOTCH3, NOTCH4, NPPB, NPPC, NPR1, NPSR1, NPVF, NPY1R, NPY2R, NPY5R, NRG4, NTF3, NTRK1, NTRK2, NTRK3, NTS, OSM, OXTR, P2RY6, PDCD1LG2, PDGFC, PDGFD, PDGFRA, PDGFRB, PGF, PLAUR, PLXNB3, PLXND1, PRLH, PRLHR, PRLR, PROK2, PROKR1, PROKR2, PTGER4, PTH1R, PTH2R, PTN, PTPRK, PTPRS, PTPRZ1, QRFPR, RARRES2, RETN, RIPK1, RLN3, RPS19, RSPO1, RSPO2, RSPO3, RSPO4, RXFP1, RXFP2, RYK, SCGB3A1, SCTR, SELE, SELL, SELPLG, SEMA3C, SEMA3F, SEMA4C, SEMA4D, SEMA4G, SEMA6D, SEMA7A, SIRPA, SLAMF1, SLC1A5, SLC7A1, SORL1, SORT1, SST, SSTR1, TGFA, TGFB1, TGFBR3, TIGIT, TMEM219, TNFRSF11A, TNFRSF12A, TNFRSF14, TNFRSF17, TNFRSF18, TNFRSF1A, TNFRSF1B, TNFRSF25, TNFRSF4, TNFRSF9, TNFSF10, TNFSF11, TNFSF13, TNFSF13B, TNFSF8, TNFSF9, TRHR, TSHR, TYRO3, UCN3, UTS2R, VEGFA, VEGFB, VEGFC, VIPR1, VIPR2, WNT11, WNT3, WNT3A, WNT4, WNT5A, WNT5B, XCL1, XPR1, YARS1
Column: ADVS-10-2206852-s005.xlsx-ClassI_significant_means-gene_b
Caption: Supplemental Table 4  Click here for additional data file

Genes (424): ACE2, ACKR1, ACKR2, ACKR3, ACVR2A, ADCYAP1, ADGRG5, ADGRV1, ADIPOQ, ADM, ADORA1, ADORA2A, ADORA2B, ADRB2, AGRP, AGT, ALOX5, ANXA1, APELA, APLNR, APP, ASGR2, AVP, AXL, BDNF, BMP7, BMP8B, BTC, BTLA, C3, C5AR1, CADM1, CADM3, CALCA, CALCB, CALCR, CCK, CCL11, CCL19, CCL2, CCL22, CCL25, CCL4, CCL5, CCL7, CCL8, CCN6, CCR1, CCR2, CCR3, CCR5, CCR6, CCR7, CCRL2, CD160, CD226, CD27, CD28, CD40, CD40LG, CD44, CD46, CD48, CD55, CD6, CD70, CD72, CD74, CD80, CD8A, CD96, CDH1, CEACAM1, CEACAM5, CER1, CGA, CMKLR1, CMKLR2, CNR2, COL10A1, COL11A1, COL11A2, COL12A1, COL13A1, COL14A1, COL15A1, COL16A1, COL17A1, COL18A1, COL19A1, COL1A1, COL1A2, COL20A1, COL22A1, COL24A1, COL26A1, COL27A1, COL28A1, COL2A1, COL3A1, COL4A1, COL4A2, COL4A3, COL4A4, COL4A5, COL4A6, COL5A1, COL5A2, COL5A3, COL6A1, COL6A2, COL6A3, COL6A5, COL6A6, COL7A1, COL8A1, COL8A2, COL9A1, COL9A2, COL9A3, COPA, CORT, CRH, CRHR2, CRTAM, CSF1, CSF1R, CSF2, CSF3, CSPG4, CTLA4, CX3CR1, CXADR, CXCL1, CXCL11, CXCL12, CXCL13, CXCL17, CXCL2, CXCL3, CXCL5, CXCR1, CXCR2, CXCR3, CXCR6, DLK1, DLL1, DLL3, DLL4, DPP4, DSC2, DSG2, EDA, EDN2, EFNA1, EFNA2, EFNA3, EFNA4, EFNA5, EFNB2, EGFR, EPHA1, EPHA2, EPHA3, EPHA4, EPHA8, EPHB1, EPHB2, EPHB3, EPHB4, EPHB6, ERBB3, ERBB4, EREG, ESAM, F10, F11R, F2, FAM3C, FBN1, FFAR2, FGF1, FGF10, FGF17, FGF18, FGF3, FGF4, FGF5, FGF6, FGF7, FGFR1, FGFR2, FGFR3, FGFR4, FLT1, FLT4, FN1, FPR2, FPR3, FSHB, FZD6, FZD7, GAL, GALR1, GALR2, GALR3, GAST, GCG, GDF11, GDF9, GFRAL, GHRH, GHRHR, GHSR, GIP, GLP2R, GLRA2, GNRH1, GP1BA, GPHA2, GPR19, GPR25, GPR75, GRIN2A, GRIN2B, GRIN2D, GRN, GUCY2C, HGF, ICAM1, ICAM2, ICAM4, IFNA1, IFNA14, IFNA16, IFNA2, IFNA4, IFNA5, IFNA6, IFNA7, IFNB1, IFNE, IFNG, IFNK, IFNL2, IFNL3, IGF1, IGF2, IGFL3, IL13, IL15, IL16, IL1B, IL4, INHA, INHBC, INHBE, JAG1, JAM2, JAM3, KDR, KISS1, KLRB1, KLRG2, KNG1, L1CAM, LAIR1, LAMA3, LAMC1, LAMP1, LEFTY1, LEFTY2, LEP, LGALS9, LGR4, LGR5, LHB, LRP1, LRP5, LTBR, MADCAM1, MDK, MERTK, MET, MMP2, MSTN, MTNR1B, NAMPT, NCAM1, NECTIN1, NECTIN2, NGF, NGFR, NMS, NMU, NOTCH1, NOTCH2, NOTCH3, NOTCH4, NPFFR1, NPPA, NPPB, NPR1, NPS, NRG2, NRG3, NRP2, NRTN, NTF3, NTRK1, NTSR1, OMD, OXT, PDCD1, PDGFA, PDGFB, PDGFRA, PDGFRB, PECAM1, PENK, PF4, PLA2G2A, PLAUR, PLD2, PLG, PLXNB1, PLXNB2, PLXNC1, PMCH, PODXL, POMC, PPBP, PPY, PRL, PRLHR, PROK1, PROKR1, PROKR2, PROS1, PTGER3, PTGIR, PTH, PTHLH, PTN, PTPRC, PVR, PYY, QRFP, RLN1, RLN3, ROS1, RSPO1, RSPO2, RSPO3, RSPO4, RXFP2, RXFP3, RYK, SAA1, SCGB3A1, SCT, SELE, SELL, SELP, SEMA3E, SEMA4A, SEMA5A, SEMA7A, SIRPA, SPP1, SSTR1, SSTR4, TBXA2R, TEK, TFRC, TG, TGFB1, TGFB2, TGFB3, THBS1, THPO, THY1, TIGIT, TIMP1, TNC, TNFRSF10B, TNFRSF11B, TNFRSF13B, TNFRSF13C, TNFRSF17, TNFRSF1A, TNFRSF1B, TNFRSF8, TNFSF10, TNFSF11, TNFSF12, TNFSF13, TNFSF14, TNFSF15, TNFSF18, TNFSF4, TNFSF9, TRH, TSHB, TTR, TYRO3, UCN, VCAM1, VEGFA, VGF, VIP, VTN, VWF, WNT1, WNT2, WNT2B, WNT3, WNT3A, WNT4, WNT5A, WNT7A, WNT7B, XCL1, XCR1
Column: ADVS-10-2206852-s005.xlsx-ClassII_significant_means-gene_a
Caption: Supplemental Table 4  Click here for additional data file

Genes (403): ACKR1, ACKR3, ACKR4, ACVR2B, ADCYAP1R1, ADGRE5, ADGRG5, ADGRV1, ADIPOQ, ADM, ADM2, ADRB2, AGER, AGTR2, AIMP1, ALB, ALCAM, ALK, ALOX5AP, AMH, ANGPT1, ANGPT4, ANTXR1, APLN, APLNR, APP, AREG, ARF1, ASGR1, AVPR1A, AVPR1B, AVPR2, AXL, BDKRB1, BDNF, BMP10, BMP15, BMP2, BMP3, BMP4, BMP5, BMP6, BMP7, BMP8A, BMPR1A, BTC, C3AR1, CADM1, CADM3, CADM4, CALCR, CAMP, CCKAR, CCKBR, CCL11, CCL17, CCL19, CCL2, CCL20, CCL26, CCL4, CCL5, CCL7, CCL8, CCR1, CCR2, CCR3, CCR5, CD177, CD22, CD226, CD244, CD274, CD34, CD36, CD38, CD40LG, CD44, CD47, CD70, CD80, CD83, CD86, CD96, CEACAM1, CEACAM5, CELSR2, CELSR3, CLEC2D, CNR2, CNTF, COLEC12, COPA, CR2, CRHR2, CRIPTO, CSF1, CSF1R, CSF3, CSF3R, CX3CL1, CXCL12, CXCL16, CXCL5, CXCL9, CXCR1, CXCR2, CXCR3, CXCR4, CXCR5, DAG1, DLK1, DLL3, DLL4, DPP4, DSC3, DSG2, EDA2R, EDAR, EDNRA, EFNA3, EFNA4, EFNA5, EFNB1, EFNB2, EFNB3, EGF, EGFR, ENHO, ENTPD1, EPGN, EPHA1, EPHA2, EPHA3, EPHA4, EPHA5, EPHA6, EPHA7, EPHA8, EPHB1, EPHB2, EPHB3, EPHB4, ERBB3, ERBB4, ERFE, ESAM, F11R, FAM3B, FAM3C, FAS, FGF23, FGF3, FGF5, FGF7, FGF8, FGF9, FGFR1, FGFR2, FGFR3, FGFR4, FLT1, FLT4, FPR1, FPR2, FPR3, FSHR, FZD1, FZD10, FZD2, FZD3, FZD4, FZD5, FZD8, GAL, GALP, GALR1, GAS6, GCG, GCGR, GDF1, GDF10, GDF11, GDF15, GDF2, GDF3, GDF5, GDF6, GDF7, GHRHR, GHRL, GHSR, GLG1, GNRHR, GPHA2, GPI, GPR151, GPR35, GPRC5B, GPRC5D, GRIN2B, GRIN2C, GRN, GUCA2A, GUCA2B, HAVCR2, HBEGF, HEBP1, HGF, ICOS, IDE, IFNL3, IGF1R, IGF2R, IGFLR1, IL10, IL13RA2, IL15, IL15RA, IL16, IL17A, IL17C, IL17F, IL19, IL1A, IL1B, IL1RN, IL2, IL20, IL21, IL22, IL24, IL33, IL34, IL38, IL5, IL7, INHBA, INHBB, INHBC, INHBE, INSL5, ITGAL, JAG1, JAG2, JAM3, KDR, KISS1R, KL, KLRG1, L1CAM, LDLR, LEAP2, LEPR, LGR4, LGR6, LHCGR, LIF, LILRB4, LRP1, LTBR, MARCO, MC1R, MC2R, MC3R, MC4R, MC5R, MCHR1, MET, MPL, MRC1, MRC2, MRGPRX1, MRGPRX2, MSTN, NAMPT, NCAM1, NECTIN1, NECTIN2, NECTIN3, NECTIN4, NGFR, NMUR1, NMUR2, NODAL, NOTCH1, NOTCH2, NOTCH3, NOTCH4, NPPB, NPPC, NPR1, NPSR1, NPVF, NPY1R, NPY2R, NPY4R, NPY5R, NRG4, NTF3, NTRK1, NTRK2, NTRK3, NTS, OSM, OXTR, P2RY6, PDCD1LG2, PDGFC, PDGFD, PDGFRA, PDGFRB, PGF, PLAUR, PLXNB3, PLXND1, PRLH, PRLHR, PRLR, PROK2, PROKR1, PROKR2, PTGER4, PTH1R, PTH2R, PTN, PTPRK, PTPRS, PTPRZ1, QRFPR, RARRES2, RETN, RIPK1, RLN3, RPS19, RSPO1, RSPO2, RSPO3, RSPO4, RXFP1, RXFP2, RXFP3, RYK, SCGB3A1, SCTR, SELE, SELL, SELPLG, SEMA3C, SEMA3F, SEMA4C, SEMA4D, SEMA4G, SEMA6D, SEMA7A, SIRPA, SLAMF1, SLC1A5, SLC7A1, SORL1, SORT1, SST, SSTR1, SSTR4, TGFA, TGFB1, TGFBR3, TIGIT, TMEM219, TNFRSF11A, TNFRSF12A, TNFRSF14, TNFRSF17, TNFRSF18, TNFRSF1A, TNFRSF1B, TNFRSF25, TNFRSF4, TNFRSF9, TNFSF10, TNFSF11, TNFSF13, TNFSF13B, TNFSF8, TNFSF9, TRHR, TSHR, TYRO3, UCN3, VEGFA, VEGFB, VEGFC, VIPR1, VIPR2, WNT11, WNT3, WNT3A, WNT4, WNT5A, WNT5B, XCL1, XPR1, YARS1
Column: ADVS-10-2206852-s005.xlsx-ClassII_significant_means-gene_b
Caption: Supplemental Table 4  Click here for additional data file

Genes (384): ACE2, ACKR1, ACKR2, ACKR3, ACVR2A, ADCYAP1, ADGRG5, ADGRV1, ADIPOQ, ADM, ADORA1, ADORA2A, ADORA2B, ADRB2, ALOX5, ANXA1, APP, ASGR2, AVP, AXL, BDNF, BMP7, BMP8B, BTC, BTLA, C3, C5AR1, CADM1, CADM3, CALCA, CALCB, CALCR, CCK, CCL1, CCL19, CCL2, CCL22, CCL25, CCL5, CCL7, CCL8, CCN6, CCR1, CCR5, CCR6, CCR7, CCRL2, CD160, CD226, CD28, CD40, CD40LG, CD44, CD46, CD48, CD55, CD6, CD70, CD72, CD74, CD80, CD8A, CD96, CDH1, CEACAM1, CEACAM5, CER1, CGA, CMKLR1, CMKLR2, CNR2, COL10A1, COL11A1, COL11A2, COL12A1, COL13A1, COL14A1, COL15A1, COL16A1, COL17A1, COL18A1, COL19A1, COL1A1, COL1A2, COL20A1, COL22A1, COL24A1, COL26A1, COL27A1, COL28A1, COL2A1, COL3A1, COL4A1, COL4A2, COL4A3, COL4A4, COL4A5, COL4A6, COL5A1, COL5A2, COL5A3, COL6A1, COL6A2, COL6A3, COL6A5, COL6A6, COL7A1, COL8A1, COL8A2, COL9A1, COL9A2, COL9A3, COPA, CORT, CRH, CRHR2, CRTAM, CSF1, CSF1R, CSF2, CSF3, CSPG4, CTLA4, CXADR, CXCL1, CXCL11, CXCL12, CXCL13, CXCL17, CXCL2, CXCL3, CXCL5, CXCR1, CXCR2, DLK1, DLL1, DLL3, DLL4, DPP4, DSC2, DSG2, EDA, EDN2, EFNA1, EFNA2, EFNA3, EFNA4, EFNA5, EFNB2, EGFR, EPHA1, EPHA2, EPHA3, EPHA4, EPHA8, EPHB1, EPHB2, EPHB3, EPHB4, EPHB6, ERBB3, ERBB4, EREG, ESAM, F10, F11R, F2, FAM3C, FBN1, FFAR2, FGF1, FGF17, FGF18, FGF4, FGF5, FGF7, FGFR1, FGFR2, FGFR3, FGFR4, FLT1, FLT4, FN1, FPR2, FPR3, FSHB, FZD6, FZD7, GAL, GALR2, GALR3, GDF11, GDF9, GFRAL, GHRH, GIP, GLRA2, GNRH1, GP1BA, GPHA2, GPR19, GPR25, GPR75, GRIN2A, GRIN2B, GRIN2D, GRN, GUCY2C, HGF, ICAM1, ICAM2, ICAM4, IFNA1, IFNA14, IFNA16, IFNA2, IFNA4, IFNA5, IFNA6, IFNA7, IFNB1, IFNE, IFNG, IFNK, IFNL2, IFNL3, IGF1, IGFL3, IL13, IL15, IL16, IL1B, IL4, INHA, INHBC, INHBE, JAG1, JAM2, JAM3, KDR, KISS1, KLRB1, KLRG2, KNG1, L1CAM, LAIR1, LAMA3, LAMC1, LAMP1, LEFTY1, LEFTY2, LEP, LGALS9, LGR4, LGR5, LHB, LRP1, LRP5, LTBR, MADCAM1, MDK, MERTK, MET, MMP2, MSTN, MTNR1B, NAMPT, NCAM1, NECTIN1, NECTIN2, NGFR, NMU, NOTCH1, NOTCH2, NOTCH3, NOTCH4, NPPA, NPPB, NPR1, NRG2, NRG3, NRP2, NRTN, NTF3, NTRK1, NTSR1, OMD, OXT, PDCD1, PDGFA, PDGFB, PDGFRA, PDGFRB, PECAM1, PENK, PF4, PLA2G2A, PLAUR, PLD2, PLG, PLXNB1, PLXNB2, PLXNC1, PODXL, POMC, PPY, PRL, PROS1, PSPN, PTGER3, PTH, PTHLH, PTN, PTPRC, PVR, PYY, QRFP, RLN1, ROS1, RSPO1, RSPO2, RSPO3, RSPO4, RYK, SAA1, SCGB3A1, SCT, SELE, SELL, SELP, SEMA3E, SEMA4A, SEMA5A, SEMA7A, SIRPA, SPP1, SSTR1, TBXA2R, TEK, TFRC, TG, TGFB1, TGFB2, TGFB3, THBS1, THPO, THY1, TIGIT, TIMP1, TNC, TNFRSF11B, TNFRSF13B, TNFRSF13C, TNFRSF17, TNFRSF1A, TNFRSF1B, TNFSF11, TNFSF12, TNFSF13, TNFSF14, TNFSF15, TNFSF18, TNFSF4, TNFSF9, TRH, TTR, TYRO3, UCN, VCAM1, VEGFA, VEGFD, VGF, VIP, VTN, VWF, WNT1, WNT2, WNT2B, WNT3, WNT3A, WNT4, WNT5A, WNT7A, WNT7B
Column: ADVS-10-2206852-s005.xlsx-ClassIII_significant_means-gene_a
Caption: Supplemental Table 4  Click here for additional data file

Genes (343): ACKR1, ACKR3, ACKR4, ACVR2B, ADCYAP1R1, ADGRE5, ADGRG5, ADGRV1, ADIPOQ, ADM, ADM2, ADRB2, AGER, AIMP1, ALB, ALCAM, ALK, ALOX5AP, AMH, ANGPT1, ANTXR1, APP, AREG, ARF1, ASGR1, AVPR1A, AXL, BDKRB1, BDNF, BMP10, BMP15, BMP2, BMP3, BMP4, BMP5, BMP6, BMP7, BMP8A, BMPR1A, BTC, CADM1, CADM3, CADM4, CALCR, CAMP, CCKBR, CCL17, CCL19, CCL2, CCL20, CCL26, CCL5, CCL7, CCL8, CCR1, CCR5, CCR8, CD22, CD226, CD244, CD274, CD34, CD36, CD38, CD44, CD47, CD70, CD80, CD83, CD86, CD96, CEACAM1, CEACAM5, CELSR2, CELSR3, CLEC2D, CNTF, COLEC12, COPA, CRHR2, CRIPTO, CSF1, CSF1R, CSF3, CSF3R, CXCL12, CXCL5, CXCL9, CXCR1, CXCR2, CXCR4, DAG1, DLK1, DLL3, DLL4, DPP4, DSC3, DSG2, EDA2R, EDAR, EDNRA, EFNA3, EFNA4, EFNA5, EFNB1, EFNB2, EFNB3, EGF, EGFR, ENHO, ENTPD1, EPGN, EPHA1, EPHA2, EPHA3, EPHA4, EPHA5, EPHA6, EPHA7, EPHA8, EPHB1, EPHB2, EPHB3, EPHB4, ERBB3, ERBB4, ERFE, ESAM, F11R, FAM3B, FAM3C, FAS, FGF23, FGF5, FGF7, FGF8, FGF9, FGFR1, FGFR2, FGFR3, FGFR4, FLT1, FLT4, FPR1, FPR2, FPR3, FSHR, FZD1, FZD10, FZD2, FZD3, FZD4, FZD5, FZD8, GAL, GALR1, GAS6, GDF1, GDF10, GDF11, GDF15, GDF2, GDF3, GDF5, GDF6, GDF7, GHRL, GLG1, GNRHR, GPHA2, GPI, GPR151, GPR35, GPRC5B, GRIN2B, GRIN2C, GRN, GUCA2A, GUCA2B, HAVCR2, HBEGF, HEBP1, HGF, ICOS, IFNL3, IGF1R, IGFLR1, IL13RA2, IL15RA, IL16, IL17A, IL17C, IL17F, IL19, IL1A, IL1B, IL1RN, IL2, IL20, IL24, IL34, INHBA, INHBB, INHBC, INHBE, ITGAL, JAG1, JAG2, JAM3, KDR, KISS1R, KL, KLRG1, L1CAM, LDLR, LEPR, LGR4, LGR6, LHCGR, LIF, LILRB4, LRP1, LTBR, MARCO, MC1R, MET, MPL, MRC1, MRC2, MRGPRX1, MRGPRX2, MSTN, NAMPT, NCAM1, NECTIN1, NECTIN2, NECTIN3, NECTIN4, NGFR, NMUR1, NMUR2, NOTCH1, NOTCH2, NOTCH3, NOTCH4, NPPB, NPPC, NPR1, NPY1R, NPY2R, NPY4R, NPY5R, NRG4, NTF3, NTRK1, NTRK2, NTRK3, NTS, OSM, OXTR, PDCD1LG2, PDGFC, PDGFD, PDGFRA, PDGFRB, PGF, PLAUR, PLXNB3, PLXND1, PRLR, PTGER4, PTH1R, PTH2R, PTN, PTPRK, PTPRS, PTPRZ1, QRFPR, RARRES2, RETN, RIPK1, RPS19, RSPO1, RSPO2, RSPO3, RSPO4, RXFP1, RXFP2, RYK, SCGB3A1, SCTR, SELE, SELL, SELPLG, SEMA3C, SEMA3F, SEMA4C, SEMA4D, SEMA4G, SEMA7A, SIRPA, SLAMF1, SLC1A5, SLC7A1, SORL1, SORT1, SST, SSTR1, TGFA, TGFB1, TGFBR3, TIGIT, TMEM219, TNFRSF11A, TNFRSF12A, TNFRSF14, TNFRSF17, TNFRSF18, TNFRSF1A, TNFRSF1B, TNFRSF25, TNFRSF4, TNFRSF9, TNFSF11, TNFSF13, TNFSF13B, TNFSF9, TRHR, TYRO3, UCN3, VEGFA, VEGFB, VEGFC, VIPR1, VIPR2, WNT11, WNT3, WNT3A, WNT4, WNT5A, WNT5B, XPR1, YARS1
Column: ADVS-10-2206852-s005.xlsx-ClassIII_significant_means-gene_b
Caption: Supplemental Table 4  Click here for additional data file

Genes (388): ACE2, ACKR1, ACKR2, ACKR3, ACVR2A, ADCYAP1, ADGRG5, ADGRV1, ADIPOQ, ADORA1, ADORA2A, ADORA2B, ADRB2, AGRP, ALOX5, ANXA1, APP, ASGR2, AVP, AXL, BDNF, BMP7, BMP8B, BTLA, C3, C5AR1, CADM1, CADM3, CALCA, CALCB, CALCR, CCK, CCL19, CCL2, CCL22, CCL25, CCL4, CCL5, CCL8, CCN6, CCR1, CCR3, CCR5, CCR6, CCR7, CD160, CD226, CD27, CD28, CD40, CD40LG, CD44, CD46, CD48, CD55, CD6, CD70, CD72, CD74, CD80, CD8A, CD96, CDH1, CEACAM1, CEACAM5, CER1, CGA, CMKLR1, CMKLR2, CNR2, COL10A1, COL11A1, COL11A2, COL12A1, COL13A1, COL14A1, COL15A1, COL16A1, COL17A1, COL18A1, COL19A1, COL1A1, COL1A2, COL20A1, COL22A1, COL24A1, COL26A1, COL27A1, COL28A1, COL2A1, COL3A1, COL4A1, COL4A2, COL4A3, COL4A4, COL4A5, COL4A6, COL5A1, COL5A2, COL5A3, COL6A1, COL6A2, COL6A3, COL6A5, COL6A6, COL7A1, COL8A1, COL8A2, COL9A1, COL9A2, COL9A3, COPA, CRH, CRTAM, CSF1, CSF1R, CSF2, CSF3, CSPG4, CTLA4, CX3CR1, CXADR, CXCL1, CXCL11, CXCL12, CXCL13, CXCL17, CXCL2, CXCL3, CXCL5, CXCR2, CXCR3, CXCR6, DLK1, DLL1, DLL3, DLL4, DPP4, DSC2, DSG2, EDA, EDN2, EFNA1, EFNA2, EFNA3, EFNA4, EFNA5, EFNB2, EGFR, EPHA1, EPHA2, EPHA3, EPHA4, EPHA8, EPHB1, EPHB2, EPHB3, EPHB4, EPHB6, ERBB4, EREG, ESAM, F10, F11R, F2, FAM3C, FBN1, FFAR2, FGF1, FGF17, FGF18, FGF4, FGF5, FGF7, FGFR1, FGFR2, FGFR3, FGFR4, FLT1, FLT4, FN1, FPR2, FPR3, FZD6, FZD7, GAL, GALR1, GALR2, GALR3, GAST, GCG, GDF11, GDF9, GFRAL, GHRH, GHRHR, GIP, GLP2R, GLRA2, GNRH1, GP1BA, GPHA2, GPR19, GPR75, GRIN2A, GRIN2B, GRIN2D, GRN, GUCY2C, HGF, ICAM1, ICAM2, ICAM4, IFNA1, IFNA14, IFNA16, IFNA2, IFNA4, IFNA5, IFNA6, IFNA7, IFNB1, IFNE, IFNG, IFNK, IFNL2, IFNL3, IGF1, IGF2, IGFL3, IL13, IL15, IL16, IL1B, IL4, INHA, INHBC, INHBE, JAG1, JAM2, JAM3, KDR, KISS1, KLRB1, KLRG2, KNG1, L1CAM, LAIR1, LAMA3, LAMC1, LAMP1, LEFTY1, LEFTY2, LEP, LGALS9, LGR4, LGR5, LHB, LRP1, LRP5, LTBR, MADCAM1, MDK, MERTK, MET, MMP2, MSTN, MTNR1B, NAMPT, NCAM1, NECTIN1, NECTIN2, NGFR, NMS, NMU, NOTCH1, NOTCH2, NOTCH3, NOTCH4, NPPA, NPPB, NPR1, NRG2, NRG3, NRP2, NRTN, NTF3, NTRK1, NTSR1, OMD, OXT, PDGFA, PDGFB, PDGFRA, PDGFRB, PECAM1, PF4, PLA2G2A, PLAUR, PLD2, PLG, PLXNB1, PLXNB2, PLXNC1, PMCH, PODXL, POMC, PPY, PRL, PROK1, PROKR1, PROS1, PSPN, PTGER3, PTGIR, PTH, PTHLH, PTN, PTPRC, PVR, PYY, QRFP, RLN1, ROS1, RSPO1, RSPO2, RSPO3, RSPO4, RYK, SAA1, SCGB3A1, SCT, SELE, SELL, SELP, SEMA3E, SEMA4A, SEMA5A, SEMA7A, SIRPA, SPP1, TBXA2R, TEK, TFRC, TG, TGFB1, TGFB2, TGFB3, THBS1, THPO, THY1, TIGIT, TIMP1, TNC, TNFRSF11B, TNFRSF13C, TNFRSF17, TNFRSF1A, TNFRSF1B, TNFSF11, TNFSF12, TNFSF13, TNFSF14, TNFSF15, TNFSF4, TNFSF9, TRH, TSHB, TTR, TYRO3, UCN, VCAM1, VEGFA, VGF, VIP, VTN, VWF, WNT1, WNT2, WNT2B, WNT3, WNT3A, WNT4, WNT5A, WNT7A, WNT7B, XCL1, XCR1
Column: ADVS-10-2206852-s005.xlsx-ClassIV_significant_means-gene_a
Caption: Supplemental Table 4  Click here for additional data file

Genes (352): ACKR1, ACKR3, ACKR4, ACVR2B, ADCYAP1R1, ADGRE5, ADGRG5, ADGRV1, ADIPOQ, ADM, ADM2, ADRB2, AGER, AIMP1, ALB, ALCAM, ALK, ALOX5AP, AMH, ANGPT1, ANTXR1, APP, AREG, ARF1, ASGR1, AVPR1A, AVPR1B, AVPR2, AXL, BDKRB1, BDNF, BMP10, BMP15, BMP2, BMP3, BMP4, BMP5, BMP6, BMP7, BMP8A, BMPR1A, C3AR1, CADM1, CADM3, CADM4, CALCR, CAMP, CCKAR, CCKBR, CCL17, CCL19, CCL2, CCL20, CCL26, CCL4, CCL5, CCL8, CCR1, CCR3, CCR5, CCR8, CD177, CD22, CD226, CD244, CD274, CD34, CD36, CD38, CD40LG, CD44, CD47, CD70, CD80, CD83, CD86, CD96, CEACAM1, CEACAM5, CELSR2, CELSR3, CLEC2D, CNR2, CNTF, COLEC12, COPA, CRHR2, CRIPTO, CSF1, CSF1R, CSF3, CSF3R, CX3CL1, CXCL12, CXCL16, CXCL5, CXCL9, CXCR2, CXCR3, CXCR4, DAG1, DLK1, DLL3, DLL4, DPP4, DSC3, DSG2, EDA2R, EDAR, EDNRA, EFNA3, EFNA4, EFNA5, EFNB1, EFNB2, EFNB3, EGF, EGFR, ENHO, ENTPD1, EPGN, EPHA1, EPHA2, EPHA3, EPHA4, EPHA5, EPHA6, EPHA7, EPHA8, EPHB1, EPHB2, EPHB3, EPHB4, ERBB3, ERBB4, ERFE, ESAM, F11R, FAM3B, FAM3C, FAS, FGF23, FGF5, FGF7, FGF8, FGF9, FGFR1, FGFR2, FGFR3, FGFR4, FLT1, FLT4, FPR1, FPR2, FPR3, FSHR, FZD1, FZD10, FZD2, FZD3, FZD4, FZD5, FZD8, GAL, GALP, GALR1, GAS6, GCG, GCGR, GDF1, GDF10, GDF11, GDF15, GDF2, GDF3, GDF5, GDF6, GDF7, GHRHR, GHRL, GLG1, GNRHR, GPHA2, GPI, GPR152, GPR35, GPRC5B, GPRC5D, GRIN2B, GRIN2C, GRN, GUCA2A, HAVCR2, HBEGF, HEBP1, HGF, ICOS, IDE, IFNL3, IGF1R, IGF2R, IGFLR1, IL10, IL13RA2, IL15, IL15RA, IL16, IL17A, IL17F, IL2, IL21, IL34, IL38, INHBA, INHBB, INHBC, INHBE, ITGAL, JAG1, JAG2, JAM3, KDR, KISS1R, KL, KLRG1, L1CAM, LDLR, LEPR, LGR4, LGR6, LHCGR, LIF, LILRB4, LRP1, LTBR, MARCO, MC1R, MC2R, MC3R, MCHR1, MET, MPL, MRC1, MRC2, MSTN, NAMPT, NCAM1, NECTIN1, NECTIN2, NECTIN3, NECTIN4, NGFR, NMUR1, NMUR2, NOTCH1, NOTCH2, NOTCH3, NOTCH4, NPPB, NPPC, NPR1, NPY1R, NPY2R, NPY5R, NRG4, NTF3, NTRK1, NTRK2, NTRK3, NTS, OSM, OXTR, P2RY6, PDGFC, PDGFD, PDGFRA, PDGFRB, PGF, PLAUR, PLXNB3, PLXND1, PRLR, PROK2, PROKR1, PTGER4, PTH1R, PTH2R, PTN, PTPRK, PTPRS, PTPRZ1, QRFPR, RARRES2, RIPK1, RPS19, RSPO1, RSPO2, RSPO3, RSPO4, RXFP1, RXFP2, RYK, SCGB3A1, SCTR, SELE, SELL, SELPLG, SEMA3C, SEMA3F, SEMA4C, SEMA4D, SEMA4G, SEMA7A, SIRPA, SLAMF1, SLC1A5, SLC7A1, SORL1, SORT1, TGFA, TGFB1, TGFBR3, TIGIT, TMEM219, TNFRSF11A, TNFRSF12A, TNFRSF14, TNFRSF17, TNFRSF1A, TNFRSF1B, TNFRSF25, TNFRSF4, TNFRSF9, TNFSF11, TNFSF13B, TNFSF9, TRHR, TSHR, TYRO3, VEGFA, VEGFB, VEGFC, VIPR1, VIPR2, WNT11, WNT3, WNT3A, WNT4, WNT5A, WNT5B, XCL1, XPR1
Column: ADVS-10-2206852-s005.xlsx-ClassIV_significant_means-gene_b
Caption: Supplemental Table 4  Click here for additional data file

Genes (535): ABHD2, ACE, ACRBP, ACSBG2, ACTR1A, ACVR2A, ADAD1, ADAM10, ADAM18, ADAM28, ADAM29, ADAMTS2, ADCY10, ADCYAP1R1, ADGRG2, ADIG, AFF4, AFG2A, AGFG1, ALKBH5, ANKRD49, APOB, AR, ARID4A, ARID4B, ASF1B, ASPM, ASZ1, ATAT1, ATP1A4, ATP2B4, ATRX, AURKC, AXL, AZIN2, B4GALNT1, BAD, BAG6, BAX, BBS2, BBS4, BCAP31, BCL2L1, BCL2L10, BCL2L11, BCL2L2, BCL6, BIRC3, BMAL1, BNC1, BOLL, BPY2, BPY2B, BPY2C, BRCA2, BRD2, BRDT, BRIP1, BSPH1, BTBD18, BTG1, C14orf39, CABS1, CABYR, CADM1, CALR, CALR3, CAPZA3, CATSPER1, CATSPER2, CATSPER3, CATSPER4, CATSPERB, CATSPERD, CATSPERG, CATSPERZ, CCDC136, CCDC42, CCDC63, CCDC87, CCIN, CCNA1, CCNB1, CCNB1IP1, CCNI, CCNYL1, CCR6, CDC25C, CDK16, CDY1, CDY1B, CDY2A, CDY2B, CDYL, CELF3, CEP131, CEP57, CETN2, CFAP157, CFAP43, CFAP44, CFAP54, CFAP69, CFTR, CHD5, CIB1, CIMAP1A, CIP2A, CLOCK, CNBD2, CNR1, CNTD1, CREB3L4, CREM, CRKL, CRTAP, CSNK2A2, CTSV, CYLC1, CYLC2, CYP26B1, DAZ1, DAZ2, DAZ3, DAZ4, DAZAP1, DAZL, DDX25, DDX4, DDX6, DEDD, DEFB1, DEFB118, DHH, DHX36, DLD, DMC1, DMRT1, DMRTC2, DNAH1, DNAJA1, DNM2, DNMT3A, DNMT3L, DPCD, DPY19L2, DRC9, DYNLL1, DZIP1, E2F1, EFCAB9, EIF5A2, ELL3, ELSPBP1, ERCC1, ETV5, FABP9, FAM50A, FAM9A, FAM9B, FAM9C, FANCG, FKBP6, FNDC3A, FOXA3, FOXJ1, FSCN3, FSHR, FSTL3, GAL3ST1, GALNTL5, GAMT, GGN, GGNBP2, GGT1, GHSR, GJA1, GJB3, GLI1, GMCL1, GMCL2, GOLGA3, GORASP2, GPX4, GTSF1, H1-1, H1-6, H1-7, H2AX, H2BC1, H3-3A, H3-3B, HERC2, HERC4, HERPUD2, HMGB2, HOOK1, HORMAD1, HOXA10, HOXA11, HOXA9, HSF1, HSF2, HSF2BP, HSPA2, ICA1L, IFT20, IFT25, IFT27, IFT56, IFT81, IFTAP, IGF2R, IHO1, IMMP2L, ING2, INPP5B, INSL3, IQCF1, JAG2, JAM3, KASH5, KATNAL1, KDM2B, KDM3A, KDM5A, KHDRBS1, KIFC1, KIT, KLHL10, KNL1, KRT9, LGR4, LIMK2, LOC102724197, LRGUK, LRRK2, M1AP, MAEL, MAK, MAS1, MAST2, MCMDC2, MEA1, MEI1, MEI4, MEIG1, MEIOC, MERTK, METTL14, METTL3, MGAT4D, MICAL2, MKKS, MLH1, MNS1, MORC1, MORN2, MOV10L1, MROH2B, MSH4, MYBL1, MYCBP, MYCBPAP, NANOS2, NANOS3, NDC1, NDRG3, NECTIN2, NECTIN3, NEURL1, NKAPL, NLRP14, NME5, NME8, NOTCH1, NPAP1, NPHP1, NR0B1, NR2C2, NSUN2, NUP210L, NUP62, OAZ3, OCA2, ODF1, ODF2, ODF4, OR7C1, OSBP2, OVOL1, PACRG, PAEP, PAFAH1B1, PAFAH1B2, PAFAH1B3, PANK2, PARP11, PATZ1, PAX5, PCDHGA4, PCSK4, PCYT1B, PDILT, PGAM2, PGM3, PHC2, PIAS1, PIWIL1, PIWIL2, PIWIL3, PIWIL4, PLA2G3, PLD6, PLEKHA1, PMCH, PMFBP1, POC1A, POU4F2, PRDX4, PRKACA, PRKACG, PRKAG1, PRM1, PRM2, PRM3, PROK2, PRSS21, PSME4, PTCHD3, PTTG1, PUM1, PYGO1, PYGO2, QKI, RACGAP1, RAD21L1, RAD23B, RAD51C, RAI14, RARA, RBMY1B, RBMY1F, RBMY1J, REC8, RFX2, RGN, RGS2, RHBDD1, RIMBP3, RIMBP3B, RIMBP3C, RNF114, RNF151, RNF17, RNF8, ROPN1, ROPN1B, ROPN1L, ROS1, RPL10L, RPL39L, RSPH1, RUVBL1, SBF1, SCMH1, SEMG1, SEMG2, SEPTIN12, SEPTIN2, SEPTIN4, SEPTIN6, SEPTIN7, SERPINA5, SETX, SFMBT1, SGPL1, SHCBP1L, SHISA6, SIAH1, SIRT1, SIX5, SKIL, SLC22A16, SLC26A3, SLC26A6, SLC26A8, SLC2A14, SLC4A2, SLC71A1, SLC9C1, SLCO4C1, SLIRP, SMAD4, SMARCA2, SNRPA1, SOD1, SOHLH1, SOHLH2, SOX17, SOX30, SOX8, SOX9, SPA17, SPACA1, SPAG11B, SPAG16, SPAG4, SPAG6, SPAG8, SPANXA1, SPANXA2, SPANXB1, SPATA16, SPATA19, SPATA2, SPATA20, SPATA24, SPATA25, SPATA31A1, SPATA31A3, SPATA31A5, SPATA31A6, SPATA31A7, SPATA31C1, SPATA31C2, SPATA31D1, SPATA31D3, SPATA31D4, SPATA31E1, SPATA32, SPATA46, SPATA6, SPATA9, SPEF2, SPEM1, SPEM3, SPINK1, SPINK2, SPMAP2, SPMIP6, SPO11, SRPK1, SSTR1, SSTR2, SSTR3, STK11, STRA8, STRBP, SUN1, SUN5, SYCE3, SYCP1, SYCP3, SYNE1, TAF4B, TAF7L, TARBP2, TBATA, TBC1D20, TBC1D21, TBP, TBPL1, TCFL5, TCP11, TDRD1, TDRD12, TDRD5, TDRD6, TDRD7, TDRD9, TDRKH, TDRP, TESK1, TESK2, TESMIN, TEX15, TEX19, TMEM119, TMEM203, TMF1, TNP1, TNP2, TOPAZ1, TP63, TPGS1, TRIM27, TRIP13, TSGA10, TSNAX, TSNAXIP1, TSPAN8, TSPY1, TSPY10, TSPY2, TSPY3, TSPY4, TSPY8, TSSK1B, TSSK2, TSSK3, TSSK4, TSSK6, TTLL1, TXNDC2, TXNDC8, TXNRD3, TYRO3, UBE2B, UBE2J1, UBR2, USP42, USP9Y, UTP14C, VCX, VIPAS39, WDR33, WDR48, WFDC2, WIPF3, XRN2, YBX2, YBX3, YTHDC2, YY1, ZBTB16, ZFP41, ZGLP1, ZMYND15, ZNF296, ZNF35, ZNF449, ZNF541, ZPBP2, ZSCAN2
Column: ADVS-10-2206852-s002.xlsx-Spermatogenesis_genes-ACOX1
Caption: Supplemental Table 6  Click here for additional data file

Paper: PMC10265083 (part 2 of 2)
